Paper: PMC11874549
Source: Rummagene, which extracts columns of genes from supplementary tables. Genes are given as human symbols even where the study used another organism, and not in the table's order.

Column: mmc1.pdf-19-CD45RA; mmc3.pdf-28-CD45RA
Genes (8): CD69, CD8A, CXCR3, EGFR, HAVCR2, ICOS, LAG3, TIGIT
